Paper: PMC10585734
Gene lists read by software from the paper's tables and supplementary files (Rummagene). Names were converted to human gene symbols, whatever the organism studied; row order is not kept.

Column: 13048_2023_Article_1289.nxml--IRGs_immune-related_genes
Caption: We put the 1**2**  Coefficients of 5 independent key prognostic immune-related genes (IRGs) that formed the risk modelANGPT4PLTPA2MCXCR4MIF
Genes (5): PLTP, CXCR4, A2M, ANGPT4, MIF
